Paper: PMC11438147
Source: Rummagene, which extracts columns of genes from supplementary tables. Genes are given as human symbols even where the study used another organism, and not in the table's order.

Column: 12915_2024_2020_MOESM3_ESM.xlsx-Table_S4-Unnamed_6
Genes (735): AACS, ABCA8, ABCC4, ABCD4, ABRAXAS2, ACBD3, ACIN1, ACO1, ACSF2, ACTMAP, ACTR5, ACVR1, ADAM9, ADIPOR2, AEN, AFG2B, AFTPH, AGGF1, AGPAT5, AHCTF1, AKAP7, AKR1E2, ALDH16A1, ALG13, ANKRD28, ANO6, AOPEP, AP2A1, AP5Z1, APOL1, APOL2, ARAP1, ARF3, ARF6, ARFGAP1, ARFGEF1, ARFIP1, ARHGAP17, ARHGAP6, ARID3A, ARID4A, ARL3, ARMCX5, ARNT, ARPC4-TTLL3, ASH1L, ASTN2, ASXL1, ATF3, ATG16L2, ATG7, ATMIN, ATP2A2, ATP2A3, ATP2C1, ATR, ATRX, ATXN2L, AVL9, B3GNT2, B4GALT4, BAG5, BANP, BARD1, BAZ2B, BBS12, BBX, BCL3, BCOR, BDP1, BEX1, BIRC2, BLTP3A, BMP1, BOD1, BPNT1, BPTF, BRCA2, BTAF1, BTG1, BTN2A1, BTN2A2, BTN3A1, C14orf93, C1GALT1, C20orf96, C21orf58, C2CD5, C2orf42, C2orf68, C5orf63, CAB39, CAPN12, CARD11, CARD8, CASC3, CASP2, CBX4, CCDC117, CCDC14, CCDC186, CCDC50, CCDC7, CCDC71L, CCDC88B, CCNE2, CCNF, CD2AP, CD83, CD96, CDADC1, CDC40, CDC42EP1, CDC73, CDIN1, CDK17, CDPF1, CEP104, CEP162, CEP170, CEP78, CFAP119, CFAP161, CHERP, CHMP7, CHRM3, CHUK, CLCN3, CLDN7, CLEC16A, CLN5, CMPK2, CNOT4, COG1, COL6A3, COQ2, COQ8B, COX10, COX19, CPEB1, CPNE3, CR1L, CRACR2B, CRK, CRNKL1, CT47A1, CTNNBIP1, CTNND1, CTPS2, CTSS, CUL3, CYB561, CYB5D2, CYBRD1, CYTH1, DAPK1, DBN1, DBR1, DCAF16, DCAF4L2, DCP1A, DCTN5, DCUN1D4, DDX11, DDX6, DDX60L, DENND1A, DENND5A, DESI1, DESI2, DGCR8, DGKQ, DGLUCY, DHDDS, DHX35, DIAPH3, DLG5, DMAC2L, DMPK, DNAL4, DOK3, DPP8, DRC9, DROSHA, DVL1, DVL2, DYNC1I1, DYNC2I1, DYRK3, DZIP3, ECE1, EDC4, EGFL8, EHD1, EID2B, EIF1AD, EIF4ENIF1, ELMO2, ELMOD2, ELOA, ELP1, EMC1, ENDOV, ENPP3, EPN1, ERMP1, ERN1, ERV3-1, ETAA1, EVL, EXOC5, F12, F2RL3, FAAH2, FAM120B, FAM184A, FAM185A, FAM193B, FAM219B, FAM3B, FAM8A1, FAR2, FBXO34, FBXO45, FBXO9, FCRLA, FECH, FERRY3, FKBP11, FKBP14, FKBP7, FKBP9, FLYWCH1, FMR1, FNDC10, FOXP1, FYN, FZR1, G6PD, GAB2, GAB3, GAGE10, GAK, GALNT7, GATAD1, GCC1, GCFC2, GCH1, GCN1, GEMIN5, GEMIN8, GFER, GGA2, GIN1, GLOD5, GMEB1, GNS, GOLM2, GORAB, GPATCH2L, GPR137, GPR160, GPSM3, GRSF1, GTF3C1, HAUS3, HEATR6, HECTD1, HEMK2, HEXIM1, HGH1, HINT3, HLA-B, HMGCR, HMGXB4, HNRNPA1L2, HNRNPL, HNRNPUL1, HOXB4, HSD17B12, HSPA13, HYCC1, ICE1, IDE, IFT122, IFT80, IFT88, IGF2BP2, IGHMBP2, IL23R, IL27RA, ILRUN, IMPACT, INPP5B, INSIG2, INTS5, INTS6, IPO4, ITFG2, ITGB5, ITPRID2, JARID2, KANSL3, KCNK1, KCNMB3, KCTD10, KCTD20, KHDC1, KIF16B, KISS1R, KLF3, KLHL22, KLHL28, L3MBTL2, LAMTOR3, LANCL2, LMBR1, LMNB1, LMNB2, LONP2, LPIN2, LRCH3, LRP10, LRRC14, LRRC69, LSS, LTBP3, LYSMD3, LZTR1, MACF1, MACO1, MAGOHB, MAGT1, MAN1A1, MAN1A2, MAN2A2, MAN2B2, MANBA, MAP2K3, MAP3K4, MAP4K4, MAP7, MAP7D1, MAPK9, MBNL2, MCL1, MDC1, MDM4, MED23, MED25, MED29, MED31, MEF2C, MEIS2, MEN1, METTL8, MFAP3, MGAT2, MIEF1, MIER1, MISO1, MKI67, MLEC, MMGT1, MOGS, MR1, MSANTD4, MTFMT, MTHFR, MTM1, MXI1, MXRA7, MYCL, MYO1C, MYO1D, MYO6, MYO9B, MZT1, N4BP2, NAA15, NABP1, NAIF1, NBPF1, NBPF10, NCKAP1L, NCOA7, NDFIP2, NDUFAF5, NEDD4, NEIL2, NFX1, NHERF2, NHLRC3, NHSL3, NIBAN1, NIPSNAP3B, NOMO1, NOMO3, NPTN, NR3C1, NRAS, NSD2, NSUN3, NUP153, NUP188, NUP43, NUP58, OGFR, OPHN1, ORC2, OTUD6B, OXR1, OXSR1, PABPN1, PACSIN2, PAFAH1B2, PALB2, PANK3, PAPOLG, PARP14, PARP6, PARVB, PAXIP1, PBXIP1, PCBD2, PCCA, PCGF3, PCMTD1, PCNX4, PDCD11, PDLIM5, PDSS2, PECR, PER3, PGBD1, PGGT1B, PHACTR4, PHF14, PIAS3, PIEZO1, PIGG, PIGN, PIGQ, PIK3CA, PIK3CD, PIK3R2, PIP5K1B, PKIB, PKN2, PLA2G12A, PLAA, PLD1, PLEC, PLEKHA4, PLOD3, PLXNA1, POFUT2, POLDIP3, POLE, POLR1B, POLR3B, POLR3F, POMZP3, PPM1H, PPP1R10, PPP1R12C, PPP1R14C, PPP1R15B, PPP1R26, PPP2R2A, PPP2R3B, PPP2R5D, PPP4R3A, PPP6R1, PRELID2, PREPL, PRKAA1, PRMT6, PRMT9, PROCR, PRPF39, PRR3, PRRC1, PRXL2A, PTCD2, PTER, PTPA, PTPN1, PTPRA, PUM1, PUM2, PYGB, QSOX1, R3HDM1, RAB1B, RAB22A, RAB3IL1, RABEP1, RABGAP1, RAD9A, RAP1GDS1, RAP2C, RAPGEF6, RASA3, RBL1, RBM12, RBM19, RBM33, RBMXL1, RECQL5, REST, RFK, RFWD3, RHD, RICTOR, RILPL1, RIMOC1, RIPK1, RNASEL, RNF103, RNF138, RNF141, RNF145, RNF146, RNF168, RNF19A, RNF214, RNF31, RNF32, RNF8, RPAP1, RPL22L1, RRAGC, RRP7A, RRS1, RTL10, SANBR, SC5D, SCFD2, SCLY, SDHC, SEC14L1, SEC22A, SEC61A1, SEC62, SENP3, SF3A1, SF3B3, SFSWAP, SHISA9, SHPRH, SIKE1, SIRT1, SKA1, SKAP2, SLC10A4, SLC25A23, SLC25A36, SLC25A42, SLC25A43, SLC29A2, SLC2A1, SLC30A6, SLC35D4, SLC35F5, SLC36A4, SLC37A3, SLC38A5, SLC39A14, SLC6A6, SLX4IP, SMG5, SMG7, SMG9, SMN1, SNX1, SNX13, SOAT1, SP3, SPCS3, SPIDR, SPIN2A, SPPL3, SPRED2, SPRYD7, SPTSSA, SRR, SRXN1, SS18L1, SSBP3, ST3GAL3, STAT2, STK4, STON2, STRIP2, STX17, STXBP1, SULT1A2, SUPT6H, TAF1C, TAP1, TAPBPL, TASOR2, TASP1, TBC1D10B, TBCD, TCAF1, TCF3, TCHP, TCOF1, TESMIN, TESPA1, THADA, THAP1, THEMIS2, THTPA, TIGD7, TIPARP, TJP1, TLK1, TLK2, TM9SF3, TMED7, TMEM129, TMEM168, TMEM191C, TMEM267, TMEM39A, TMEM62, TMEM74B, TMEM91, TMF1, TMT1A, TNFAIP1, TNFRSF10B, TOR4A, TP53BP2, TRAF7, TRAK1, TRAPPC2, TRAPPC6B, TRIM14, TRIM56, TRIM6, TRMT10B, TRMT5, TSPAN17, TSPYL6, TTC5, TTC8, TUBG2, TUG1, TULP3, TUT1, TXNDC11, TYMP, TYW1B, TYW3, UBA6, UBAP1, UBE2Q1, UBE2Z, UBE3C, UBE4B, UBN1, UBQLN2, UBR2, UBR4, UBR5, UBTF, UEVLD, UGDH, UHRF1, ULK1, UMPS, UNC119B, UPF1, USP28, USP4, USP45, USPL1, UTP25, VAMP4, VAPB, VEGFA, VPS13B, VPS13C, VPS37B, VPS39, VPS54, WAPL, WASHC2A, WDFY2, WDR26, WDR44, WWP1, XKR3, XPO7, XXYLT1, YIPF6, YOD1, ZBTB11, ZC3H13, ZC3H18, ZCCHC4, ZDHHC14, ZEB2, ZFP64, ZFYVE16, ZFYVE27, ZKSCAN1, ZKSCAN4, ZNF106, ZNF121, ZNF197, ZNF227, ZNF33B, ZNF383, ZNF384, ZNF385A, ZNF480, ZNF576, ZNF598, ZNF680, ZNF701, ZNF721, ZNF780A, ZNF84, ZNF846, ZNF92, ZNG1F, ZNRF1, ZRANB3, ZSCAN21, ZSCAN31

Column: 12915_2024_2020_MOESM3_ESM.xlsx-Table_S4-Unnamed_8
Genes (68): AP5Z1, ARNT, CAB39, CCDC71L, CD96, CDC73, CLN5, CNOT4, CPSF6, CUL3, DCTN5, DCUN1D4, DENND1A, DENND5A, DLG5, DNAL4, ERN1, FAM8A1, FBXO38, FKBP14, FKBP7, GEMIN5, GPATCH2L, ICE1, IGF2BP2, KCTD10, LPAR2, LYSMD3, MAN1A2, MATK, MDM4, MYO1C, MYO1D, NDUFAF5, NUP153, OPHN1, PABPN1, PCBD2, PLEC, PLXNA1, PNPO, PRRC1, PTPA, PUM2, RAPGEF6, RICTOR, RIPK1, RNF32, RRP1B, SC5D, SNX13, SP3, STX17, TASP1, TESMIN, TLK2, TRAK1, TRAPPC2, TTC21B, UBE2Z, USP4, VAV1, WASF1, ZNF106, ZNF232, ZNF257, ZNF684, ZNF92

Column: 12915_2024_2020_MOESM3_ESM.xlsx-Table_S4-Unnamed_16
Genes (2191): A2M, AASS, ABAT, ABCA1, ABCA10, ABCA3, ABCA8, ABCB4, ABCC4, ABCC6, ABCC8, ABCC9, ABI3, ABTB2, ACAN, ACAP1, ACBD4, ACHE, ACOT2, ACSF2, ACSL5, ACSL6, ACSM1, ACTA2, ACTG2, ACVRL1, ADA, ADAM12, ADAM19, ADAM23, ADAM28, ADAM33, ADAMTS12, ADAMTS14, ADAMTS15, ADAMTS16, ADAMTS2, ADAMTS3, ADAMTS5, ADAMTS6, ADAMTS7, ADAMTS9, ADAMTSL4, ADAMTSL5, ADAT2, ADCY1, ADCY3, ADCY4, ADCY6, ADCY7, ADCY9, ADCYAP1R1, ADD3, ADGRA2, ADGRB2, ADGRE1, ADGRE2, ADGRE5, ADGRF3, ADGRG5, ADGRG6, ADGRL4, ADORA2B, ADPRH, ADRA2B, ADRB2, AFF3, AGPAT4, AGR2, AGR3, AGTPBP1, AHNAK2, AIF1, AIFM3, AIM2, AK7, AKAP19, AKAP3, AKAP6, AKNA, AKR1C1, AKR1C3, ALCAM, ALDH1A2, ALDH1B1, ALDH1L2, ALDH4A1, ALOX12, ALPK2, ALPL, AMD1, AMER1, AMOTL1, ANG, ANGPTL1, ANGPTL2, ANGPTL6, ANKDD1A, ANKEF1, ANKH, ANKRD24, ANKRD30B, ANKRD31, ANKRD33B, ANKRD35, ANKRD65, ANKS1B, ANKS6, ANLN, ANP32E, ANPEP, ANXA2R, ANXA3, AOAH, AOC3, AOPEP, AP1M2, APBA1, APBB1IP, APCDD1, APEH, APLF, APLNR, APOBEC3G, APOBEC3H, APOE, APOL1, APOL4, AQP1, AQP11, AR, ARAP2, ARFGEF3, ARFIP2, ARHGAP15, ARHGAP22, ARHGAP23, ARHGAP26, ARHGAP30, ARHGAP8, ARHGEF16, ARHGEF37, ARHGEF40, ARL10, ARL4C, ARL9, ARRB2, ARRDC3, ARSB, ARSI, ARSJ, ARSL, ART3, ASB13, ASB16, ASB2, ASB9, ASGR2, ASPM, ASS1, ASTN2, ATP10A, ATP11B, ATP1B1, ATP1B3, ATP6V0E2, ATP6V1C2, ATP6V1G2, ATP7B, ATP8B4, AURKB, AVPR1A, AVPR2, AXL, AZGP1, AZU1, B3GNT5, B3GNT7, B4GALT6, BAALC, BACE2, BACH1, BACH2, BAG2, BAHCC1, BAIAP2, BAIAP2L2, BASP1, BATF, BATF3, BBS5, BCAM, BCAS1, BCAS4, BCAT1, BCL2A1, BCL6B, BDH1, BGN, BHLHE22, BHLHE41, BHMT2, BICD1, BICDL1, BICDL2, BIK, BIN1, BIRC3, BLVRA, BMAL2, BMERB1, BMP8B, BNC2, BNIPL, BPIFB1, BSPRY, BST1, BTBD19, BTG3, BTK, BTN2A2, BTN3A2, BTNL9, BUB1, C10orf95, C11orf96, C16orf46, C16orf54, C19orf12, C19orf18, C19orf33, C1QB, C1QTNF1, C1R, C1S, C1orf21, C1orf210, C1orf226, C1orf56, C2, C20orf96, C21orf91, C22orf23, C2orf15, C3, C3orf52, C3orf70, C3orf80, C4A, C4B, C5AR1, C5AR2, C5orf63, CA14, CAB39L, CABLES1, CACNA1A, CACNA1C, CACNA2D1, CACNA2D3, CACNB3, CACNG1, CACNG4, CALCRL, CALD1, CALHM5, CAMSAP3, CAPN3, CAPN5, CAPN8, CARD14, CASP1, CASP10, CASS4, CASTOR1, CASZ1, CATSPER1, CATSPERB, CAV1, CAV2, CAVIN2, CAVIN4, CBL, CBR1, CBR4, CBX2, CCDC102B, CCDC125, CCDC150, CCDC154, CCDC18, CCDC183, CCDC24, CCDC3, CCDC30, CCDC69, CCDC71L, CCDC74B, CCDC82, CCDC87, CCDC88A, CCDC88B, CCDC9B, CCL22, CCL3, CCN1, CCN2, CCN5, CCNA2, CCNE1, CCNG2, CCNJL, CCR5, CCR7, CD101, CD109, CD163, CD163L1, CD180, CD200, CD209, CD226, CD247, CD248, CD28, CD300A, CD300C, CD300E, CD300LB, CD33, CD34, CD37, CD38, CD3D, CD3G, CD4, CD40, CD68, CD7, CD80, CD83, CD96, CDA, CDC20, CDC20B, CDC25B, CDC42EP3, CDC42EP5, CDCA2, CDCA7, CDH1, CDH11, CDH2, CDH4, CDH6, CDK6, CDKL1, CDKL5, CDKN1C, CDKN2A, CDO1, CDS1, CDYL2, CEACAM6, CEBPB, CELF2, CELF4, CEMIP, CEMIP2, CENPA, CENPN, CENPW, CENPX, CEP112, CEP15, CERKL, CERS6, CFAP210, CFAP263, CFAP43, CFAP53, CFAP57, CFAP61, CFAP70, CFAP90, CFAP91, CFAP92, CFAP99, CFB, CGAS, CH25H, CHAD, CHCHD5, CHI3L2, CHL1, CHRD, CHRDL1, CHRM3, CHRNA5, CHST2, CHST3, CHST6, CHST7, CHSY3, CIB2, CIITA, CIMAP3, CIPC, CISH, CKMT2, CLCN5, CLDN1, CLDN11, CLDN3, CLDN5, CLDN7, CLDND2, CLEC10A, CLEC14A, CLEC2B, CLEC2D, CLEC3B, CLEC4A, CLEC4E, CLEC5A, CLEC7A, CLGN, CLIC5, CLIP2, CLIP3, CLMB, CLMP, CLSPN, CLSTN2, CLTCL1, CMBL, CMKLR1, CMTM3, CMTM7, CNKSR1, CNN2, CNN3, CNRIP1, CNTD1, CNTNAP1, COL12A1, COL16A1, COL1A1, COL1A2, COL22A1, COL24A1, COL27A1, COL3A1, COL5A1, COL5A3, COL6A1, COL6A2, COL6A3, COL9A3, COLEC12, COLGALT1, COMMD3, COPZ2, CORO1A, CORO1C, CORO2A, CORO2B, COTL1, COXFA4L2, CPA6, CPB1, CPD, CPEB2, CPM, CPNE5, CPNE8, CPVL, CPXM1, CRABP2, CRACR2B, CRAT, CRB3, CREB5, CRIP2, CRISPLD1, CRLF1, CRMP1, CROT, CRYAB, CSF1, CSF2RA, CSF2RB, CSPG4, CSRNP3, CSRP2, CSTA, CTHRC1, CTNND2, CTSB, CTSC, CTSK, CTSL, CTSV, CTSZ, CTXN1, CUZD1, CXCL10, CXCL11, CXCL12, CXCL16, CXCL8, CXCR3, CXCR4, CXCR6, CXXC4, CYB5A, CYGB, CYP1B1, CYP21A2, CYP2S1, CYP39A1, CYP4A11, CYP4B1, CYP4F8, CYP4X1, CYP4Z1, CYRIA, CYSLTR2, CYSRT1, CYTH3, CYTH4, CYYR1, DAB2, DACH1, DACT1, DALRD3, DAPP1, DBNDD1, DCDC1, DCHS1, DCLK2, DCN, DCST1, DCST2, DDIT4, DDR2, DEGS2, DEK, DEMA1, DENND2C, DENND3, DEPDC1, DEPP1, DEPTOR, DERL3, DGKG, DGKI, DHCR24, DHRS13, DIAPH3, DIPK2A, DIPK2B, DKK2, DLC1, DLG5, DLGAP5, DNAAF1, DNAAF3, DNAAF4, DNAAF8, DNAH5, DNAH6, DNAH7, DNAI7, DNAJC22, DNALI1, DNASE1L2, DNM1, DOCK11, DOCK2, DOCK3, DOCK4, DOCK8, DOK5, DOK7, DOP1B, DPEP1, DPP4, DPT, DPY19L2, DPYSL4, DQX1, DRAXIN, DRC3, DSE, DSEL, DST, DTWD2, DTX1, DUSP4, DYNC1I1, DYNLT5, DYSF, DZIP1L, E2F3, EBF2, EBF3, EBI3, ECI2, ECSCR, ECT2L, EDA, EDNRA, EFCAB11, EFCAB12, EFEMP2, EFHD1, EFNA5, EGF, EGFL6, EGFLAM, EGFR, EGR1, EGR2, EHBP1, EHBP1L1, EHD2, EIF5A2, ELAPOR1, ELFN1, ELMO1, ELMO3, ELN, ELOVL2, ELOVL4, ELOVL5, EMCN, EMILIN2, EMP3, EMX2, EN1, ENO4, ENPP2, ENPP3, ENPP5, ENTPD2, EPAS1, EPB41L2, EPB41L4B, EPCAM, EPDR1, EPHA10, EPHA2, EPHB1, EPHB2, EPHB6, EPHX3, EPN3, EPS8L1, ERBB3, ERBB4, ERG, ERGIC1, ERMP1, ESAM, ESRP1, ESRP2, ESRRG, ESYT3, ETFBKMT, ETNK2, ETV1, ETV7, EVA1A, EVC, EVC2, EVI2B, EXT2, EXTL1, F3, F7, FA2H, FAAH, FAAH2, FABP5, FADS1, FAH, FAM110C, FAM110D, FAM124B, FAM13A, FAM149A, FAM162B, FAM171A1, FAM180A, FAM186A, FAM20A, FAM222A, FAM78B, FAM89A, FANCA, FANCB, FASN, FAT1, FAT4, FBLIM1, FBLN1, FBLN2, FBLN5, FBN1, FBP1, FBXL16, FBXO15, FBXO16, FBXO17, FCGR2A, FCGR2C, FCGR3A, FCHO1, FCMR, FDXR, FER1L5, FERMT2, FERMT3, FGD2, FGD3, FGF7, FGL2, FGR, FHL1, FHOD3, FKBP14, FKBP7, FKBP9, FLI1, FLNC, FLRT2, FLVCR2, FMN1, FMNL1, FMO1, FMO3, FMO5, FN1, FNBP1, FNDC1, FNDC4, FOLH1, FOS, FOSB, FOXA1, FOXC1, FOXD4, FOXF1, FOXF2, FOXL1, FOXM1, FOXN1, FOXN3, FOXO1, FOXP2, FPR1, FRMD3, FRMD5, FSCN1, FSCN2, FSIP1, FSTL1, FTL, FUT2, FUT8, FXYD3, FXYD5, FXYD6, GAB3, GADD45G, GALNT12, GALNT15, GALNT17, GALNT6, GALNTL6, GAMT, GAS1, GAS2L3, GAS6, GATA2, GATA3, GBGT1, GBP5, GDAP1, GDF15, GDF9, GDPD1, GEM, GFRA1, GGCT, GGT5, GHRL, GIMAP1, GIMAP2, GIMAP5, GIMAP6, GIMAP7, GIMAP8, GINS4, GIPC3, GIPR, GJA5, GJC1, GJC3, GKAP1, GLI3, GLIPR1L2, GLIPR2, GLIS2, GLRB, GLTPD2, GLUD1, GLUL, GNA15, GNAI1, GNAL, GNG11, GNG2, GNG4, GNGT2, GNRH1, GOLGA8A, GOLIM4, GOLT1A, GP1BA, GP2, GPAT2, GPAT3, GPC2, GPD1, GPD1L, GPM6B, GPNMB, GPR132, GPR146, GPR153, GPR160, GPR173, GPR176, GPR19, GPR34, GPR39, GPR63, GPR82, GPR85, GPRASP1, GPRC5A, GPRC5B, GPRIN3, GPSM3, GPX3, GPX7, GPX8, GRAMD1B, GRAP2, GREB1L, GREM1, GRHL2, GRIA3, GRID1, GRIK3, GRIK4, GRIN1, GRM4, GRPR, GRTP1, GSE1, GSPT2, GSTCD, GSTP1, GTSE1, GUCY1A1, GULP1, GXYLT2, GYG2, GYPC, GZMA, GZMB, GZMH, H1-0, H2AJ, H2BC21, H2BC5, H4C8, HACD1, HAND2, HAPLN3, HAS2, HASPIN, HAUS7, HAVCR2, HBB, HCK, HCLS1, HCST, HDAC9, HEATR4, HECW2, HEG1, HENMT1, HERC5, HES6, HEXIM1, HEY2, HGF, HHAT, HIC1, HID1, HIVEP2, HK3, HLA-A, HLA-B, HLA-DOA, HLA-DPA1, HLA-DPB1, HLA-DQB1, HLA-DRB5, HLA-F, HMOX1, HOOK1, HOXA1, HOXA10, HOXA3, HOXA4, HOXA5, HOXA9, HOXB2, HPDL, HPN, HPX, HR, HRCT1, HRH1, HS3ST3A1, HS3ST3B1, HSH2D, HSPA2, HSPB2, HSPB6, HTRA1, HTRA3, HTRA4, HUNK, HVCN1, HYAL1, ICA1, ID3, ID4, IFFO1, IFFO2, IFI30, IFI44L, IFIH1, IFRD1, IFT22, IFT46, IGDCC4, IGF1, IGF1R, IGF2, IGF2BP2, IGFBP7, IGSF9, IGSF9B, IKBIP, IKZF3, IL10, IL10RA, IL11RA, IL15, IL17RD, IL18, IL18R1, IL1B, IL1R1, IL20RA, IL2RG, IL34, IL36R, IL3RA, IL4I1, IL4R, IL7, IL7R, ILDR1, IMPA2, INHA, INHBA, INKA2, INMT, INPP5D, INTS6L, IPO4, IQANK1, IQCH, IRAG1, IRAK2, IRAK3, IRF4, IRX5, ISLR, ISM1, ISOC1, ITGA1, ITGA10, ITGA11, ITGA5, ITGA7, ITGA8, ITGAL, ITGAV, ITGAX, ITGB1BP2, ITGB2, ITGB7, ITGB8, ITIH6, ITM2A, ITM2C, ITPRIP, IVD, JAK3, JAKMIP2, JPH2, JPT2, JRKL, KALRN, KBTBD8, KCNAB1, KCNAB2, KCNAB3, KCNC4, KCNJ10, KCNJ11, KCNJ12, KCNJ15, KCNJ5, KCNJ8, KCNK13, KCNK5, KCNN4, KCNQ3, KCNQ4, KCNS3, KCP, KCTD14, KCTD9, KDELR3, KDF1, KIAA0040, KIAA0232, KIAA1614, KIAA1958, KIF12, KIF14, KIF15, KIF16B, KIF18B, KIF20A, KIF26A, KIF26B, KIF2C, KIF7, KIFC2, KIFC3, KIRREL1, KIRREL3, KIT, KITLG, KL, KLF15, KLF5, KLHDC7B, KLHDC9, KLRG1, KRT18, KRT8, KRT86, KRTCAP3, KSR1, KSR2, LAG3, LAIR1, LAMA2, LAMB1, LAMB3, LAMC2, LAMC3, LAMP3, LAT, LATS2, LAYN, LBH, LBR, LBX2, LCA5L, LCAT, LCN12, LCP1, LDLRAD2, LEKR1, LETM2, LFNG, LGALS1, LGALS8, LGR4, LHFPL2, LHFPL6, LHX6, LIF, LILRA1, LILRA5, LILRA6, LILRB2, LILRB3, LILRB4, LIMD2, LIMS2, LLGL2, LMO4, LONRF2, LONRF3, LOX, LOXL2, LOXL3, LOXL4, LPAR1, LPIN1, LPL, LPXN, LRFN2, LRG1, LRGUK, LRIG3, LRP1, LRP12, LRP6, LRP8, LRRC1, LRRC15, LRRC25, LRRC3, LRRC32, LRRC55, LRRC7, LRRC73, LRRC75B, LRRC8E, LRRN3, LRRN4CL, LSAMP, LSP1, LTB, LUM, LURAP1L, LUZP1, LY6G5B, LY96, LYL1, LYN, LYNX1, LYPD1, LYPD6, LYPD6B, LYZ, MACROD1, MAF, MAFB, MAGEA6, MAGEL2, MAMDC2, MAML2, MAN2B1, MANEAL, MAP3K1, MAP7, MAP7D3, MAPK15, MAPRE2, MARCHF1, MARVELD1, MARVELD2, MARVELD3, MAST4, MATCAP2, MATN2, MB, MBP, MCCC2, MCF2L, MCM10, MCOLN2, MCOLN3, MCRIP2, MCTP1, MDFI, MDH1B, ME1, MEDAG, MEFV, MEI1, MEIS2, MELTF, MEOX1, MEOX2, MEX3A, MEX3B, MFAP2, MFAP3L, MFAP5, MFGE8, MFHAS1, MFNG, MGAT4A, MICAL1, MICALL1, MICU3, MID1, MINAR1, MIPEP, MIPOL1, MISP, MISP3, MKI67, MKRN2OS, MLPH, MME, MMP1, MMP13, MMP14, MMP16, MMP17, MMP19, MMP28, MMRN2, MMS22L, MN1, MOAP1, MPEG1, MPV17L, MPZ, MRAS, MRC1, MRC2, MRGPRF, MRO, MRTFB, MS4A6A, MSANTD3, MSC, MSLN, MSR1, MSRB3, MST1, MST1R, MSX2, MT1M, MTARC2, MTHFD1L, MUC1, MXRA5, MYB, MYBL2, MYC, MYCBP, MYCBPAP, MYEF2, MYH11, MYH3, MYL4, MYL9, MYLK, MYO10, MYO15A, MYO1F, MYO1G, MYO1H, MYO5A, MYOZ1, NABP1, NACAD, NAIP, NALF2, NAP1L3, NAT1, NCAM2, NCF1, NCKAP1L, NCS1, NDC80, NDN, NDRG1, NDUFA7, NDUFAF6, NEB, NECAB1, NECAB3, NEDD9, NEGR1, NEK10, NES, NEURL3, NEXN, NFATC1, NFE2L3, NFIA, NFIL3, NGF, NGFR, NHLRC4, NHSL2, NINJ1, NIPSNAP3B, NKD2, NMB, NMNAT3, NNMT, NOS2, NOXA1, NPAS3, NPC2, NPR2, NPTX2, NR4A1, NR5A2, NREP, NRGN, NRN1, NRP1, NRP2, NSG1, NSMCE1, NT5E, NTHL1, NTNG2, NUDT11, NUDT4, NUMA1, NUP62CL, NUP93, NXN, NXNL2, OAF, OCLN, ODAD1, ODAD3, ODAD4, ODC1, OGFRL1, OGN, OLFM2, OLFML1, OPN3, OPTN, ORC1, ORC6, ORMDL3, OSCAR, OSM, OSMR, OVGP1, OVOL1, OVOL2, OXER1, P2RX4, P2RY1, P2RY13, P2RY14, P3H1, P3H2, P4HA3, P4HTM, PABPC4L, PAFAH1B3, PALLD, PALMD, PAM, PAMR1, PANK3, PAPPA, PARD6B, PARP15, PARVG, PAX9, PCBP3, PCDH1, PCDH12, PCDH17, PCDH18, PCGF2, PCLO, PCOLCE, PCP2, PCSK4, PCSK5, PDCD4, PDE10A, PDE1B, PDE3A, PDE4D, PDE6G, PDE7A, PDGFA, PDGFRA, PDGFRL, PDIA5, PDIK1L, PDK1, PDK4, PDLIM2, PDLIM3, PDLIM4, PDLIM7, PDPN, PDZD2, PEAK1, PEAK3, PEAR1, PELI1, PELI2, PEX11A, PEX11G, PEX7, PFKP, PGAP4, PGBD5, PGM1, PHACTR1, PHACTR2, PHF19, PHGR1, PHKA1, PHKG1, PHLDB1, PHLDB3, PHOSPHO1, PHOSPHO2, PHYHD1, PID1, PIERCE1, PIERCE2, PIF1, PIK3AP1, PIK3CD, PIK3R5, PIM1, PIMREG, PITPNM2, PIWIL2, PIWIL4, PKD2, PKDCC, PKIB, PLA1A, PLA2G4A, PLA2G5, PLA2G7, PLAAT3, PLAAT4, PLAC9, PLAGL1, PLB1, PLCB1, PLCG2, PLCL2, PLEKHA6, PLEKHD1, PLEKHF1, PLEKHF2, PLEKHG1, PLEKHH1, PLEKHH2, PLEKHM3, PLEKHO1, PLEKHO2, PLIN2, PLIN5, PLK1, PLN, PLOD1, PLOD3, PLPP1, PLPPR4, PLSCR1, PLSCR3, PLSCR4, PLXDC2, PLXNA4, PLXNC1, PM20D2, PMFBP1, PML, PMP22, PNMA8A, PNPLA7, PODN, PODNL1, PODXL, POGLUT2, POGLUT3, POLR3G, POPDC1, POSTN, POU2F2, POU2F3, POU6F1, PPARG, PPARGC1B, PPFIBP1, PPIL6, PPM1H, PPM1K, PPP1R14A, PPP1R36, PPP1R3C, PPP1R3G, PRAM1, PRCD, PRDM1, PRDM13, PRDM5, PRDM8, PREX1, PREX2, PRF1, PRICKLE1, PRKAA2, PRKCA, PRKCQ, PRKD3, PRLH, PRLR, PRNP, PROCR, PROM2, PROS1, PRR11, PRR15, PRR15L, PRR16, PRR36, PRR4, PRR5L, PRRG1, PRRG2, PRRT3, PRRX1, PRRX2, PRSS22, PRSS8, PRTFDC1, PRUNE2, PRXL2C, PSIP1, PSMB9, PTAFR, PTCH1, PTCH2, PTGDR, PTGDS, PTGER2, PTGIS, PTH1R, PTK6, PTPRD, PTPRN, PTPRT, PVR, PWWP3B, PXDC1, PXDN, PYCARD, PYGM, PYGO1, PYHIN1, QDPR, QKI, RAB17, RAB25, RAB26, RAB29, RAB32, RAB33A, RAB3A, RAB3IL1, RAB42, RAB6B, RAB6C, RAB7B, RAC2, RAD54L, RADX, RAG1, RAI14, RALGPS1, RAP1GAP, RARA, RARB, RARRES1, RARRES2, RASAL3, RASD1, RASD2, RASEF, RASGEF1B, RASGRF2, RASGRP2, RASGRP4, RASIP1, RASL12, RASSF2, RASSF5, RASSF6, RBBP8NL, RBKS, RBM38, RBP7, RCAN1, RCAN2, RCN3, RCOR2, RCSD1, RD3, RDH10, RDH5, RECK, REEP5, RELB, RELT, REM1, REM2, RERG, RFLNA, RFLNB, RFTN1, RFTN2, RFX8, RGL3, RGMA, RGN, RGS1, RGS11, RGS2, RGS4, RHEBL1, RHOB, RHOJ, RHOQ, RHOV, RHPN1, RHPN2, RIMKLA, RIMS3, RIMS4, RIPK2, RIPPLY3, RNASE2, RNASE4, RNASE6, RND1, RND3, RNF103, RNF144A, RNF150, RNF166, RNF175, RNF19B, RNF208, RNF217, RNF43, ROBO3, ROR1, RORC, RPH3AL, RPS6KA3, RRAGD, RSU1, RTN2, RTN4RL1, RUMY2, RUNX2, RYR1, RYR3, S100A10, S100A2, S100A3, S100A6, S100B, S100P, S1PR1, S1PR2, SACK1D, SACS, SALL4, SAMD12, SAMD14, SAMD15, SAMD4A, SAMD5, SAR1B, SASH3, SAXO2, SAXO5, SCAMP4, SCARA3, SCD5, SCG5, SCGB1D2, SCIMP, SCPEP1, SCUBE2, SDC2, SEC23A, SELL, SEMA3A, SEMA3B, SEMA3G, SEMA4B, SEMA5A, SEMA5B, SEMA6C, SEMA7A, SEPTIN1, SEPTIN11, SERHL2, SERPINE1, SERPINE2, SERPINF1, SERPINF2, SERPING1, SERPINH1, SESN3, SFRP2, SFT2D2, SGCD, SGCE, SGIP1, SGMS2, SH3BGRL, SH3BP1, SH3BP4, SH3BP5, SH3PXD2A, SH3PXD2B, SH3RF3, SH3TC1, SHANK2, SHANK3, SHCBP1, SHE, SHISAL1, SHISAL2A, SHROOM1, SHROOM3, SHROOM4, SIGLEC1, SIGLEC7, SIGLEC9, SIM2, SIRPA, SIRPB2, SIT1, SKI, SKP2, SLA, SLAMF1, SLAMF8, SLC12A4, SLC12A5, SLC12A6, SLC16A1, SLC16A10, SLC16A7, SLC17A7, SLC19A2, SLC1A2, SLC1A3, SLC1A4, SLC23A1, SLC25A27, SLC25A29, SLC25A37, SLC29A4, SLC35F1, SLC35F2, SLC37A2, SLC38A1, SLC38A5, SLC39A11, SLC39A9, SLC43A3, SLC44A4, SLC46A1, SLC49A3, SLC6A12, SLC6A17, SLC6A2, SLC7A2, SLC7A5, SLC7A7, SLC7A8, SLC9A9, SLC9B2, SLCO3A1, SLCO4A1, SLCO5A1, SLIT2, SLITRK4, SMAD9, SMIM1, SMIM10L2B, SMIM14, SMIM22, SMIM3, SMKR1, SMOC1, SNAI1, SNAI2, SNAI3, SNCA, SNORC, SNX22, SOAT1, SOBP, SOCS3, SOD2, SOD3, SORD, SOWAHA, SOWAHB, SOX11, SOX12, SOX14, SOX17, SOX7, SOX8, SP140, SPAAR, SPACA9, SPATA17, SPATA20, SPDEF, SPEF1, SPEG, SPHK1, SPIRE2, SPMIP9, SPN, SPNS2, SPNS3, SPOCK1, SPON1, SPON2, SPOPL, SPRY1, SPRY2, SPSB1, SPTB, SPTBN4, SPTLC2, SRCIN1, SRGN, SRL, SRMS, SRPX2, SRSF12, SSPN, ST3GAL6, ST6GALNAC2, ST8SIA1, STAB1, STAG3, STAMBPL1, STAP2, STARD10, STARD8, STAT4, STC2, STING1, STK10, STK38, STKLD1, STMN1, STMND1, STON1, STOX1, STOX2, STRA6, STRBP, SUCNR1, SUGCT, SULT1A1, SUOX, SUSD3, SV2A, SVEP1, SYAP1, SYBU, SYCE1L, SYCE2, SYCP2, SYDE1, SYNE3, SYNE4, SYNM, SYNPO, SYT17, SYT7, SYTL2, SYTL4, SYTL5, TADA2B, TAGAP, TAL1, TASL, TBC1D1, TBC1D30, TBC1D9, TBX18, TBX19, TBX2, TBX21, TBX3, TBX5, TC2N, TCEAL4, TCF15, TCF7, TCF7L1, TCF7L2, TCN2, TDO2, TDRD10, TEK, TENM3, TENM4, TENT5A, TESK2, TESMIN, TESPA1, TET1, TEX22, TEX9, TFAP2A, TFAP2E, TFCP2L1, TFEC, TFF3, TGFB1, TGFB1I1, TGFB2, TGFBI, TGFBR2, THBD, THBS1, THEMIS, THEMIS2, THNSL2, THPO, THY1, TICRR, TIGIT, TIMP2, TIMP3, TINAGL1, TIPE2, TJP3, TLCD1, TLDC2, TLE4, TLL1, TLR1, TLR10, TLR2, TLR7, TLR8, TM6SF1, TM7SF2, TMBIM4, TMC4, TMC5, TMC8, TMCC2, TMEM119, TMEM125, TMEM130, TMEM135, TMEM156, TMEM169, TMEM176A, TMEM176B, TMEM184A, TMEM200A, TMEM200C, TMEM210, TMEM220, TMEM229B, TMEM232, TMEM254, TMEM255A, TMEM255B, TMEM45B, TMEM71, TMEM92, TMOD1, TMPRSS5, TMPRSS6, TMSB15A, TMSB4X, TMT1B, TMTC1, TNC, TNFAIP3, TNFAIP6, TNFRSF13C, TNFRSF1B, TNFRSF21, TNFRSF9, TNFSF13B, TNFSF4, TNFSF8, TNFSF9, TNS1, TOB1, TOR4A, TOX3, TP53I3, TP53INP1, TPBGL, TPD52, TPM2, TPRG1, TPST1, TRAF1, TRANK1, TRDMT1, TREM1, TREX2, TRIL, TRIM2, TRIM22, TRIQK, TRMT10A, TRO, TRPC1, TRPC4, TRPS1, TRPV2, TSACC, TSHZ3, TSPAN13, TSPAN18, TSPAN2, TSPAN32, TSPAN33, TSSK6, TSTD1, TTC12, TTC16, TTC23L, TTC36, TTC6, TTC7A, TTK, TTL, TTLL9, TTN, TTYH2, TUB, TUBA3D, TUBA3E, TUBB2B, TUT4, TVP23A, TWIST2, TXK, TXNDC5, TYRO3, UBASH3B, UBD, UBE2E2, UCN, UGCG, UGDH, UNC13D, UNC5A, UPP1, UQCRQ, USB1, USHBP1, USP2, UST, VAMP5, VASH1, VASN, VAV1, VAV3, VCAM1, VCAN, VCL, VEGFC, VENTX, VGLL1, VGLL3, VIM, VIPR1, VIT, VNN1, VPS37D, VSIG1, VSIG4, VSIR, VSNL1, VSTM5, VWA2, VWCE, VXN, WARS1, WAS, WASF1, WASF3, WDFY4, WDR86, WDR90, WFDC1, WFS1, WIPF3, WNK3, WNK4, WNT5B, WNT7B, WWTR1, XAF1, YBX3, YEATS2, YPEL4, ZBP1, ZBTB7C, ZC2HC1C, ZC3H12B, ZC4H2, ZCCHC18, ZCCHC24, ZDHHC11, ZDHHC2, ZDHHC8, ZEB1, ZEB2, ZFHX4, ZIK1, ZKSCAN1, ZKSCAN7, ZMYND15, ZNF20, ZNF215, ZNF239, ZNF296, ZNF354C, ZNF391, ZNF396, ZNF425, ZNF443, ZNF454, ZNF469, ZNF503, ZNF518B, ZNF521, ZNF626, ZNF652, ZNF660, ZNF667, ZNF677, ZNF689, ZNF699, ZNF703, ZNF709, ZNF711, ZNF737, ZNF844, ZNF860, ZNF888, ZNF91, ZNF92, ZNHIT2, ZP3

Column: 12915_2024_2020_MOESM3_ESM.xlsx-Table_S4-Unnamed_18
Genes (36): AREG, ATP8B2, BAHCC1, BIK, CCDC69, CDKN1C, CLEC3B, CYP26B1, CYP2B6, DGKA, DNAJB5, DNAJC12, GNGT2, GOLGA8A, GRM2, HLA-DOA, INPP4B, KLHL12, MAF, MARCHF1, MDGA1, MRO, MYL9, NHLRC4, NREP, PDGFRB, PLEKHF2, PML, PRICKLE1, SERPINH1, SLC11A1, SLC2A5, SMPD3, SNAI3, TMBIM4, WDFY4

Column: 12915_2024_2020_MOESM5_ESM.xlsx-Table_S6-Table_S6_A_list_of_315_EMT_signatures
Genes (313): ABCC3, ABHD11, ADGRG1, AGR2, AKAP12, AKR1B10, AKT3, ANGPTL2, ANK2, AP1M2, AP1S2, ARHGAP32, ARHGAP8, ASPN, ATP2C2, AXL, AZGP1, BCAS1, BGN, BICC1, BIK, BNC2, BSPRY, C1R, C1S, C1orf54, CALD1, CAV1, CAVIN1, CBLC, CCL2, CCL8, CD163, CD24, CD2AP, CDC50B, CDH1, CDH11, CDH2, CDK14, CDS1, CEACAM1, CEACAM5, CEACAM6, CEACAM7, CEP170, CHN1, CHRDL1, CKMT1A, CLDN3, CLDN4, CLDN7, CLEC2B, CLIC4, COL14A1, COL15A1, COL5A2, COL6A1, COL6A2, COLEC12, CORO2A, CRISPLD2, CRYAB, CSF2RB, CSRP2, CTSK, CXADR, CXCL12, CXCL13, CXCR4, CYB561, CYP1B1, DCN, DDR1, DDR2, DHCR24, DPT, DPYSL3, DSE, DSG2, DSP, ECM2, EFEMP1, EFEMP2, EHF, ELF3, ELMO3, EMP3, ENPP2, EPB41L4B, EPCAM, EPN3, EPS8L1, EPS8L2, ERBB2, ERBB3, ESRP1, ESRP2, EVI2A, EXPH5, EZR, F11R, F13A1, FA2H, FAM174B, FAP, FBLN1, FBN1, FERMT2, FGFR3, FGL2, FHL1, FLI1, FLRT2, FN1, FSTL1, FUT2, FUT3, FXYD3, FXYD6, FYN, GALE, GALNT3, GALNT7, GAS1, GDF15, GEM, GFPT2, GIMAP4, GIMAP6, GLIPR1, GLYR1, GMDS, GNG11, GPM6B, GPRC5A, GREM1, GRHL2, GUCY1B1, GZMK, HDHD3, HEG1, IFFO1, IGF1, IGFBP5, IL10RA, IL20RA, INAVA, IRF6, ISLR, ITM2A, JAM2, JAM3, JCAD, JUP, KCNJ8, KRT18, KRT19, KRT7, KRT8, LAD1, LHFPL6, LLGL2, LOX, LRRC1, LSR, LY96, MAF, MAFB, MANSC1, MAP1B, MAP7, MAPK13, MEOX2, MFAP4, MISP, MLPH, MMP2, MOXD1, MPDZ, MPZL2, MRC1, MS4A4A, MS4A6A, MST1R, MUC1, MYH10, MYL9, MYLK, MYO5C, MYO6, NAP1L3, NQO1, NR3C1, NUAK1, OCLN, OLFML2B, OLFML3, OVOL2, PALM2AKAP2, PCOLCE, PDGFC, PDZRN3, PERP, PGCKA1, PHLDA2, PKP3, PLEKHO1, PLLP, PLN, PLPP2, PLS1, PLXNC1, PMP22, POF1B, PPL, PRR15L, PRSS8, PSCA, PTGDS, PTGIS, PTK6, PTPRC, PTPRF, PTX3, QKI, RAB11FIP1, RAB25, RAPGEFL1, RARRES2, RBM47, RECK, RGS2, RNF128, RUNX1T1, S100A14, S100P, SACS, SAMSN1, SCNN1A, SDC2, SDC4, SERPINF1, SERPING1, SFRP1, SFRP4, SH3YL1, SLC16A5, SLC2A3, SLC35A3, SLC44A4, SLC67A1, SLIT2, SNAI2, SOBP, SORD, SPAG1, SPARC, SPARCL1, SPDEF, SPINT1, SPINT2, SPOCK1, SRGN, SRPX, ST14, STAP2, STON1, STYK1, SYNE1, SYNE3, SYNGR2, SYNM, SYT11, TACSTD2, TAGLN, TCF4, TFF1, TFF3, TJP2, TJP3, TMC5, TMPRSS2, TMPRSS4, TNC, TNS1, TOB1, TOM1L1, TOX3, TPD52, TPM2, TRPC1, TRPM4, TSPAN1, TSPAN8, TTC39A, TUBA1A, TUBB6, TUFT1, TWIST1, UCHL1, VAMP8, VAV3, VCAM1, VCAN, VIM, VSIG4, WIPF1, WWTR1, ZCCHC24, ZEB1, ZEB2, ZFPM2
